Paper: PMC7801793
Gene lists read by software from the paper's tables and supplementary files (Rummagene). Names were converted to human gene symbols, whatever the organism studied; row order is not kept.

Column: 41392_2020_Article_376.nxml--Gene_names
Caption: illustrate the potential role of the ubiquitin system in response to cancer therapeutics (Table **5**)  Ubiquitinase in EBV-related tumorigenesisMGMTGMPSPHB1SGSM1AktKLF4P53Rtap53PCNA
Genes (6): BCL2L11, CDH1, CDKN2A, HACE1, MGMT, PRDM1

Column: 41392_2020_Article_376.nxml--Enzyme
Caption: illustrate the potential role of the ubiquitin system in response to cancer therapeutics (Table **5**)  Ubiquitinase in EBV-related tumorigenesisMGMTGMPSPHB1SGSM1AktKLF4P53Rtap53PCNA
Genes (7): RAD18, TRAF2, TRAF6, TRIM21, UBE2B, UCHL1, USP7

Column: 41392_2020_Article_376.nxml--Target
Caption: illustrate the potential role of the ubiquitin system in response to cancer therapeutics (Table **5**)  Ubiquitinase in EBV-related tumorigenesisMGMTGMPSPHB1SGSM1AktKLF4P53Rtap53PCNA
Genes (7): GMPS, KLF4, MGMT, PCNA, PHB1, SGSM1, TP53
